Paper: PMC7126322
Gene lists read by software from the paper's tables and supplementary files (Rummagene). Names were converted to human gene symbols, whatever the organism studied; row order is not kept.

Column: mmc2.docx-0-mRNA_name
Genes (7): RSAD2 CCL19 BCL2 MX1 STC2 ABCA1 FABP1
